Paper: PMC9536535
Gene lists read by software from the paper's tables and supplementary files (Rummagene). Names were converted to human gene symbols, whatever the organism studied; row order is not kept.

Column: pgen.1010189.s003.xlsx-S3A_Table-S3A_table; pgen.1010189.s002.xlsx-S2_Table-S2_Table
Caption: Figs 1A & **S3A and S3B Table**  S3A Table: Total HITS Up/Down regulated by each ORF in THP-1 cells. S3B Table: Heatmap of HITS of all ORFs in THP-1 cells.(XLSX)  Click here for additional data file
Genes (41): GPR35, GATD3, TYK2, CYRIB, TAGAP, SYT11, TMEM135, CDC37, SNX32, ETS2, SLC22A5, RTEL1, ATG16L1, JAK2, PHTF1, SLC7A10, SLC60A2, SLC39A11, SLC2A13, PRKCB, AIRE, FUT2, ITGAL, BANK1, AUH, THADA, ZBTB40, PTGIR, RCL1, LRRC32, SLC22A4, RNFT1, GPR18, NFKB1, IRF5, PTPN2, CHSY3, STAT3, NOD2, IFIH1, TNFRSF9

Column: pgen.1010189.s003.xlsx-S3A_Table-Total_HITS_Up_Down_regulated_by_each_ORF_in_THP-1_cells; pgen.1010189.s003.xlsx-S3B_Table-S3B_table
Caption: Figs 1A & **S3A and S3B Table**  S3A Table: Total HITS Up/Down regulated by each ORF in THP-1 cells. S3B Table: Heatmap of HITS of all ORFs in THP-1 cells.(XLSX)  Click here for additional data file
Genes (705): TMEM45A, UCN, C19orf44, EGR4, EPB41L3, ACSL1, HLA-DMB, CXCL10, IFI35, RASGRP3, LRRC61, SLC47A1, MMP9, CLEC2L, CYTIP, CITED1, HNRNPU, OXCT2, TTC39B, EDNRB, ADIRF, CYBB, ECSCR, EPS8L2, EFNA3, AMOTL2, RPS10-NUDT3, MS4A3, TBX6, NKAIN1, GPR183, MX2, BANK1, DZANK1, RBM14-RBM4, SLC22A4, PDGFA, CALHM6, SERPINI1, TMEM156, ARHGAP22, ABHD4, GLDN, ZC3H12C, PPM1M, UNCX, IL21R, GPR141, ETV5, KRT17, DHRS3, VCAN, IL10RA, STAP1, C5AR1, SEC31B, NRG4, HFE, VEGFC, ATP5MF-PTCD1, IRAK2, NLRP1, NUDT4B, HESX1, SMKR1, KCNN1, IFITM1, ABLIM2, IL2RG, PRR7, NPIPA1, DLK2, SAMD14, TLR8, IL7R, ARTN, IFI44, CCNO, HSPB7, OLAH, AQP3, IL4I1, CCL3, CECR2, ENHO, C1QC, PCGF2, SEPTIN4, ETV7, DUSP1, GLT1D1, TIPE3, S100A10, SLC6A8, KCNA3, LDLRAD4, KALRN, SLAMF8, CCL24, PPARG, SEC14L2, TSPAN10, LRRC24, NLRC4, SOCS3, AKR1C1, SPRY1, ZDHHC19, KCNH2, LIMS2, QRFPR, CD180, GPR84, RNASE4, ATP10A, COL27A1, TNNI3, IQGAP2, OAS3, BMPER, OSR2, EGLN3, SOCS1, CLDN10, IFI30, C3AR1, HERC6, PAX5, CKAP4, RAB27B, PDE4B, ADCY6, LRRC3B, TMCC3, DTX4, GPR3, FCER1G, ALDOC, ZMYND10, VAT1L, TMEM119, PLXNC1, SLC6A9, ELOVL3, SGK1, CIART, CMYA5, MTSS1, RAMP2, LPO, MYO1G, CLEC10A, PEX5L, SIM1, HSF4, C1QA, HLA-DPA1, MAFB, VEGFA, LHPP, NTSR1, NECAB2, AGER, TRIM22, ISG20, HLA-DRA, TRIB1, IZUMO2, PTGER1, ACSM3, BIRC3, SLC2A3, CYP19A1, TM6SF1, APOL3, FAM163A, ABCG1, AGAP5, SLC12A7, OASL, MTCL3, PLEKHA4, LYZ, PCDH20, STAT4, TNFSF12, GNMT, CLEC5A, DUSP8, IGFBP3, SULT2B1, MEF2B, SAMD9L, EYA1, LSP1, SLITRK5, XAGE1B, TNF, EGR2, CDKN1A, RSAD2, SP110, BATF2, CRACR2B, PPP1R3C, RHEX, ANKRD37, TPTE2, CD83, MDFI, OVOL2, PITPNC1, GRM1, PARP14, CMTM1, CFAP126, SIGLEC1, DDIT4, TGFB2, DDX60, MSRB3, CPXM1, ARHGAP31, CD86, SPAG4, IFI6, SLC44A2, S100A12, SLAMF9, RAPGEF4, GPX8, IL32, RELB, CHPF, EMP1, PTGER2, AP1S2, ASB2, PLA2G4B, DHX58, PRTFDC1, PROK2, PDCD1LG2, DLL4, DMTN, AADAT, AXL, DPEP1, HSD17B14, CXCR3, TNFRSF12A, PNOC, CD209, GHRL, PHLDA1, IFI27, LILRB2, MESP2, SLC16A9, POLR2J2, EGR1, CFP, TNIK, PDK4, SLC40A1, MCUB, F2RL3, GPNMB, ANG, PCOLCE2, SEMG1, CBS, TRIM69, HERC5, RCAN1, ARRDC3, CCL4, PILRA, ITGA1, SAPCD1, TERT, RIGI, EPAS1, TBC1D30, DMPK, RGS22, BRICD5, HK3, TUBA1A, SYNPO2, P3H3, BCL3, SHC2, CTTN, P2RY11, GDF15, TBXAS1, LOXHD1, ONECUT2, DLX3, TLR1, NPIPA5, SLC2A6, ITGAL, CCDC62, LAG3, CXCL11, CCK, SEMA6A, VIM, CD40, TMEM255A, TGFB1I1, SLC37A2, IGF2BP3, PARP9, CMTM8, NPIPA3, CSF1, IL1RN, MYOF, PGA4, CLDN7, ETV4, CCL4L1, S100P, TCEA3, PLEKHA6, F2R, SLC45A3, LGALS3BP, TCF15, CIMAP1B, SMAGP, LY96, STAT1, JUP, PPM1N, TMEM171, GPR35, SLC7A10, SPACDR, PRAM1, H2AC6, HLA-DPB1, PTPN6, HLA-DQA1, TNFRSF6B, ABCB4, SRD5A1, FABP6, C2, HELZ2, BIVM-ERCC5, SOCS2, KIRREL2, ARHGEF35, SULT1B1, C8orf44-SGK3, SPATA31C1, PLA2G7, TPD52L1, CACNA1A, PLPP2, KCNJ2, ZFP36L1, MPEG1, CBR3, ENPP2, GPRASP2, NPIPA2, WNT9A, AKR1C2, LY6E, PRG2, BEND5, GSG1L, SLC4A4, NBL1, NXPH4, PRRT4, ADAM28, GAS7, MX1, FOXO6, LRRC26, ARHGAP24, ITGB1BP2, TAGAP, SLC7A11, FPR2, NFKBIZ, CSRP2, ADAMTS4, HMOX1, CCL13, YPEL3, ARPIN-AP3S2, S100A8, EEF1A2, EBI3, EPSTI1, FGL2, MYO15B, ALDH1A1, UPK3A, LTB, PIM1, INA, EGR3, RNASE6, RHOB, IFIT2, RIN3, IFITM3, RNF208, RGS2, P2RX7, IFIH1, LAMP3, TSLP, EGFL8, DUSP16, CNR1, IRF7, PLEKHO1, GOLGA8A, WNT7B, MT3, TLR6, NPY, LILRB3, CEACAM6, RNF144B, CLEC4G, TNFAIP3, ARID5B, TMEM176B, CMPK2, NFE2L3, IL18R1, TICAM2, CCPG1, NPFF, CCN2, MAP1B, TNNI2, FCAR, NFKB2, BTC, PNMA6A, PTGDS, CRIM1, TMEM71, TMEM273, PDPN, PRSS27, NIM1K, C4orf36, AMY2B, PAQR6, RGL1, H1-5, SESN3, IL17RE, IL2RB, KCNE1, CCL8, TRPM8, PANO1, CD101, CAMKV, SPOCK1, CKLF-CMTM1, KLF2, PRLR, SELENOM, GMPR, ACP5, REPS2, CXCL8, MARCHF1, OR2W3, ARL4C, LPXN, FAM229B, PCK2, PHTF1, IL18RAP, FAM135B, NAB2, PRAC2, OAS1, EOMES, TMEM255B, IFIT5, GABBR2, TBC1D10C, IKZF3, ISG15, HOXB13, GDPD3, RHEBL1, PLA2G1B, GPR18, RPE65, PIP5K1B, CCL3L3, ADM5, NPW, CD14, AMT, S100A1, CD53, TP53INP2, OSGIN1, PIERCE2, RASL11A, ICAM1, SIX2, SYT6, DUSP4, PTCRA, EIF2AK2, CRIP2, PTX3, LY75-CD302, RND3, WIPI1, PDGFRL, PCDH7, UBE2L6, ADAMTS15, ST8SIA6, RAB36, SIGLEC6, TCN1, SYN3, GSDMB, MAFF, FIGN, CIITA, TLR7, PTGIR, DBNDD1, TWIST2, PRR18, IFI44L, FXYD6, GNLY, SERPINB10, ORM1, ZNF366, CLSTN2, MST1, MEOX2, NR4A2, ADGRE1, TRIM5, OTOA, GPR158, HIVEP1, KCTD15, LFNG, UGT3A2, KCNS3, PLPP1, TMTC2, LAMB2, LDLRAD3, TCF23, H2BC18, GRIA3, CD84, AK5, ST6GALNAC3, SLC12A8, SIGLEC16, RGS1, GATD3, PABPC1L, TFPI, SLC25A41, ZNF334, NPTX1, OLFML3, CST7, SELENOP, NT5M, ZNF358, PTCHD4, IFI16, TLE6, NFE2, HP, REC8, C3, DLL1, SERPING1, HTRA3, C19orf73, SLCO4C1, TMEM176A, CD79A, UNC5C, STIMATE-MUSTN1, TBX15, HTR7, MICOS10-NBL1, TUBB3, LRP1, FCER2, RBP7, COMMD3-BMI1, PILRB, DOK4, CNTNAP1, STRA6, SLC17A7, MYO1B, NRP2, USP18, XAF1, SELENBP1, IL16, GPR27, RPL17-C18orf32, CNTF, NCOA7, TIMP3, GALR2, TNS2, IL1B, SGSH, MSC, NR4A1, ACVRL1, UST, PLA2G2D, TDO2, IGSF6, KIT, CDC42EP1, LYPD5, DTX3, TMPRSS9, CFB, BEX5, EFHD1, RASGRP4, BAMBI, SPRY4, OAS2, HBEGF, NT5E, TYMP, TAL2, GDPD1, SORT1, PLEKHG5, SLC16A10, PLD3, MGLL, PARP12, TGIF2-RAB5IF, LAMB3, APOBEC3H, KCND2, PLA2G4C, IFIT3, ZNF331, TP63, CHST2, SLC3A2, C6orf52, MMP25, LGMN, SYCE1L, DYRK3, CCL2, NCAM1, AQP1, VIT, ADAMDEC1, LARP6, OSCAR, IGLON5, BCL2A1, S100A9, CD274, FXYD1, MSS51, GBP1, MAML2, ID1, MUC1, CADM1, TRIB3, GEM, IFIT1, TNFAIP6, CD9, VSIG4, TTC32, PLSCR3

Column: pgen.1010189.s008.xlsx-S8_Table-Table_S8
Caption: **S8 Table**  Genetic data of the 5 loci of PTGIR, ZBTB40, NFKB1, SLC39A11 and PTGER4.(XLSX)  Click here for additional data file
Genes (5): PTGER4, ZBTB40, SLC39A11, PTGIR, NFKB1

Column: pgen.1010189.s008.xlsx-S8_Table-Genetic_data_of_the_5_loci_of_PTGIR_ZBTB40_NFKB1_SLC39A11_and_PTGER4
Caption: **S8 Table**  Genetic data of the 5 loci of PTGIR, ZBTB40, NFKB1, SLC39A11 and PTGER4.(XLSX)  Click here for additional data file
Genes (12): STRN4, SLC1A5, GNG8, PNMA8A, PRKD2, AP2S1, CALM3, DACT3, PPP5C, CCDC8, FKRP, PNMA8B

Column: pgen.1010189.s007.xlsx-S7_Table-Transcription_factor_binding_site_analysis_of_HITS_upregulated_by_different_IBD-ORFs_by_PRIMA-EXPANDER
Caption: (S6 & **S7**)  Transcription factor binding site analysis of HITS upregulated by different IBD-ORFs by PRIMA-EXPANDER.(XLSX)  Click here for additional data file
Genes (17): HOXB3, PDX1, VAX2, POU3F1, MZF1, HOXB2, IRF1, IRF2, NKX6-1, IRF8, REL, ZNF263, TF, MEOX2, IRF9, IRF7, RELA

Column: pgen.1010189.s004.xlsx-S4A_Table-S4A_Table
Caption: **S4A**  S4A Table: gProfiler enrichment analyses of all the HITS identified in the screen. S4B Table: gProfiler enrichment analyses of the upregulated HITS identified in the screen. S4C Table: gProfiler enrichment analyses of the downregulated HITS identified in the screen.(XLSX)  Click here for additional data file
Genes (31): PHTF1, GPR35, RCL1, NOD2, IRF5, TNFRSF9, SLC7A10, SYT11, SLC60A2, TYK2, NFKB1, SLC22A4, AIRE, FUT2, ZBTB40, SLC39A11, TMEM135, PTPN2, CDC37, THADA, CHSY3, GPR18, SLC2A13, PTGIR, STAT3, AUH, ATG16L1, IFIH1, RTEL1, ETS2, RNFT1

Column: pgen.1010189.s006.xlsx-S6_Table-Transcription_factor_binding_site_analysis_of_HITS_upregulated_by_different_IBD-ORFs_by_gProfiler
Caption: (**S6**)  Transcription factor binding site analysis of HITS upregulated by different IBD-ORFs by gProfiler.(XLSX)  Click here for additional data file
Genes (19): STAT2, WT1, IKZF2, IRF4, IRF1, IRF2, TF, ZNF692, RELA, SMAD2, IRF5, IRF8, IRF7, TRIM63, IRF9, IRF3, NFKB1, KLF3, MAZ

Column: pgen.1010189.s001.xlsx-S1_Table-Unnamed_3
Caption: **S1 Table**  Selection of genes to include in expression screen.(XLSX)  Click here for additional data file
Genes (63): PTPN2, HHEX, PHACTR2, SKAP2, CARD9, SNX32, NFKB1, RNFT1, KSR1, STAT3, IFIH1, GPR183, ZBTB40, SLC22A4, DDX6, SLC60A2, RTEL1, BANK1, GPR18, PRDM1, THADA, LRRC32, TMEM135, FUT2, TNFRSF9, AIRE, SATB2, SBNO2, NOTCH2, PHTF1, GPBAR1, IRF1, PTGER4, GALC, PDLIM4, TAGAP, CHSY3, PRKCB, SLC39A11, IRF8, RCL1, SLC7A10, CYRIB, LRRK2, GPR35, DENND1B, AUH, SYT11, ITGAL, NOD2, PTGIR, MARS2, TYK2, TRAF3IP2, ST7, GATD3, SLC22A5, CDC37, ATG16L1, ETS2, IRF5, SLC2A13, JAK2
